Paper: PMC4431456
Gene lists read by software from the paper's tables and supplementary files (Rummagene). Names were converted to human gene symbols, whatever the organism studied; row order is not kept.

Column: 13287_2015_Article_62.pdf-5-Gene
Genes (8): BMP6, IGF1, ITGB3, MMP1, MMP3, SMOC2, TBP, YWHAZ
